Paper: PMC7241963
Gene lists read by software from the paper's tables and supplementary files (Rummagene). Names were converted to human gene symbols, whatever the organism studied; row order is not kept.

Column: 109_2020_1898_MOESM4_ESM.xlsx-Sheet1-Unnamed_1; 109_2020_1898_MOESM4_ESM.xlsx-Sheet1-Unnamed_3; 109_2020_1898_MOESM4_ESM.xlsx-Sheet1-Unnamed_5; 109_2020_1898_MOESM4_ESM.xlsx-Sheet1-Unnamed_7; 109_2020_1898_MOESM4_ESM.xlsx-Sheet1-Unnamed_9
Caption: exons showing highest expression stability according to mRNA-Seq analysis were validated by RT-qPCR (Fig. **4**)  (XLSX 12 kb)
Genes (12): LSM14A, HNRNPL, THOC5, XPO1, NADK, OASL, SMARCA5, EMC4, HNRNPUL1, ANKFY1, HNRNPR, GDI1

Column: 109_2020_1898_MOESM8_ESM.xlsx-Top_100_ref_exons-Unnamed_1
Caption: Spearman’s correlation; p = 0.23, r = 0.36, Pearson’s correlation (Fig. 7b left, Data S**8**)  (XLSX 30.3 kb)
Genes (49): ZXDC, HNRNPDL, FUS, SRP68, USP16, AP2B1, TTF2, GDI1, BAG6, ANKFY1, TIAL1, THRAP3, SMU1, DYNLRB1, TBC1D14, GTF3C2, DCAF7, APH1A, RAF1, PLXNA3, TBCE, CCZ1, TFB2M, CSDE1, GET4, SMARCA5, RAC1, THOC5, ELP2, HNRNPR, HNRNPUL1, NADK, CRKL, ZRANB2, XPO1, ZNF326, ZC3H13, SRRT, HNRNPU, LCMT1, EMC4, LSM14A, HNRNPM, CPSF4, RABEP2, JAK1, HNRNPL, HGS, TRPC4AP

Column: 109_2020_1898_MOESM2_ESM.xlsx-Target_exons_for_RT-qPCR-Unnamed_1
Caption: the exon i together with the exon skipping the one thereafter (i, i + **2**)  (XLSX 12 kb)
Genes (12): ANKFY1, LSM14A, HNRNPR, EMC4, XPO1, GDI1, SMARCA5, NADK, THOC5, HNRNPL, BAG6, HNRNPUL1
